Paper: PMC11139870
Source: Rummagene, which extracts columns of genes from supplementary tables. Genes are given as human symbols even where the study used another organism, and not in the table's order.

Column: 41525_2024_419_MOESM1_ESM.pdf-34-ZDHHC20
Genes (24): KLHDC2 MICU2 NEMF TNFRSF19 XK PTPRD ZMAT4 RBM4B RNF175 HGF ZMYM5 NDUFA5 RPL36AL WASL IQUB GNAI1 SFRP2 SACS MGAT2 SGCG MAGI2 CACNA2D1 ASB15 LRR1
